Paper: PMC5599560 (part 2 of 2)
Gene lists read by software from the paper's tables and supplementary files (Rummagene). Names were converted to human gene symbols, whatever the organism studied; row order is not kept.

Column: 41598_2017_11304_MOESM4_ESM.xls-60dpi-Unnamed_10
Caption: Dataset 3
Genes (975): A4GALT, ABCB11, ABTB2, ACKR1, ACO1, ACOD1, ACOT11, ACOX2, ACTA1, ACTG2, ACVR2B, ADAD1, ADAM19, ADAM8, ADAMTS1, ADAMTS13, ADAMTS18, ADAMTS2, ADAMTS6, ADAMTS8, ADAMTSL2, ADAMTSL5, ADAP1, ADAP2, ADD2, ADGRB2, ADHFE1, ADRA1D, AEBP1, AGR3, AGTR2, AHNAK2, AIPL1, AK1, AKAP14, AKAP6, AKR1D1, ALB, ALDOB, AMER2, AMOTL2, AMY2A, ANG, ANGPT2, ANGPT4, ANGPTL4, ANKEF1, ANKRD1, ANKRD2, ANKRD34B, ANKRD34C, ANKRD55, ANKS1B, ANKS6, AOAH, AOX1, APAF1, APCDD1, APOLD1, AQP1, AQP12A, AREG, ARHGAP12, ARHGAP19, ARHGAP23, ARHGAP36, ARHGDIG, ARHGEF16, ARHGEF37, ARHGEF4, ARMH1, ARRDC2, ARSB, ARSH, ASAP2, ASAP3, ASB14, ASB2, ASCL2, ASIC2, ASPN, ATF3, ATP6V0D2, ATP6V1C2, ATP6V1G3, ATP7B, ATP8A1, ATP8B1, ATP8B3, AXDND1, B4GALNT4, BACH1, BAG2, BAG3, BAIAP2L1, BARX1, BCAR1, BCAR3, BCAT1, BCL2L14, BDKRB1, BEAN1, BEST1, BIRC7, BMP4, BMP6, BMPER, BMPR1B, BOC, BSN, BTC, BTF3, BTG2, C10orf71, C1QTNF2, C1QTNF5, C1orf116, C1orf53, C7, C8orf34, CA12, CA2, CA7, CACNA1D, CACNB4, CADM3, CALHM5, CALHM6, CAP2, CAPN14, CASR, CAV1, CBY2, CCDC112, CCDC181, CCDC3, CCL1, CCN1, CCN2, CCN4, CCR10, CCR2, CCR5, CCR8, CD109, CD14, CD164, CD180, CD274, CD38, CD4, CD80, CDCP2, CDH18, CDHR4, CDKL1, CDKN1A, CDKN2B, CDON, CDS1, CDYL2, CELF3, CELSR1, CENPK, CENPO, CEP68, CERCAM, CFAP91, CFAP97D1, CH25H, CHAD, CHD1L, CHL1, CHRDL1, CHRM4, CHRNA6, CHRNA7, CHRNB4, CHST9, CIDEA, CIMIP1, CIT, CLCN4, CLEC17A, CLEC3B, CLIC3, CLXN, CMKLR2, CMPK2, CMTM8, CMTR1, CNDP1, CNGB1, CNKSR1, CNST, CNTNAP1, COBLL1, COL16A1, COL20A1, COL7A1, COL8A1, COL8A2, CORO2B, COXFA4L3, CPA1, CPA2, CPA6, CPED1, CPLX3, CPN2, CPXM1, CRHR2, CRISPLD2, CRLF1, CRLF2, CRYM, CSF1R, CSF3R, CSRP1, CSRP2, CSTPP1, CTBP2, CTLA4, CTNNA3, CTSB, CTSD, CTSK, CTSV, CUBN, CXCR4, CYP26B1, D2HGDH, DAW1, DBN1, DCLK1, DCTD, DDC, DDX4, DEPDC1B, DEPDC7, DES, DGKG, DHRS9, DHX32, DHX58, DIAPH3, DIPK2B, DMAC2L, DNAAF11, DNAH7, DNALI1, DNASE2, DPEP1, DPT, DRC10, DRD3, DRD4, DSEL, DUSP1, DUSP5, DUSP8, DYNC2LI1, DYRK3, EBP, ECT2, EDIL3, EDNRB, EFNA5, EGR1, EGR4, EHD4, EIF2AK2, ELAPOR2, ELOVL7, EMID1, EML6, ENDOD1, ENO2, ENTPD8, EPB42, EPDR1, EPHA4, EPHB1, EPHB3, EPS8, EPSTI1, ERBB2, ERICH3, ERMN, ERN2, ESPN, ESYT3, ETV7, F13A1, F13B, F2RL1, F3, F7, F8, FABP3, FABP4, FABP5, FABP7, FAM13C, FAM167B, FANCA, FANCI, FAP, FASLG, FAT2, FBLN2, FBXL4, FCGBP, FERMT1, FGF18, FGF23, FGF7, FHL2, FHL5, FIBIN, FKBP1B, FN3K, FNDC1, FNIP1, FOS, FOXN4, FRMD6, FRMPD2, FSHR, FSTL3, FZD7, FZD8, G0S2, GABBR2, GADD45B, GAK, GALC, GALNT13, GALNT14, GALNT17, GCH1, GCM1, GCNA, GCNT1, GDPD4, GEM, GFI1B, GGACT, GJA3, GJC1, GLIPR1, GLOD5, GLRA3, GLT8D2, GNG13, GNG4, GP1BB, GP5, GP9, GPAT2, GPC3, GPC5, GPR15, GPR156, GPR19, GPR37, GRIA3, GRID2, GRIN2A, GRIN2C, GRIN3B, GRM3, GRM7, GSTA3, GSTO1, GSTT1, GTSF1, GZMA, H1-0, HBEGF, HBG2, HEBP1, HECTD2, HECW1, HELZ2, HEMGN, HEYL, HK3, HMOX1, HNMT, HNRNPK, HOGA1, HOMER2, HORMAD1, HOXA2, HOXA3, HOXA4, HOXB2, HOXB5, HOXB6, HPGD, HPX, HRH1, HSD17B2, HSD3B2, HSF1, HSPB1, HSPB7, HSPB8, HTR1B, HTR2A, ICE2, ICOS, IFI27L2, IFIH1, IFNG, IGFBP4, IGFBP7, IGSF21, IL10, IL18RAP, IL1RAPL2, IL4I1, INPP5J, INSIG1, INSRR, IPMK, IQCJ-SCHIP1, IQUB, IRAG1, IRF6, ISM2, ITGA11, ITGA2B, ITGAV, ITGB3, JAK2, JCHAIN, JHY, JMJD4, JMJD7, JPH1, JPH2, JUN, KANK4, KATNAL2, KAZALD1, KCNA2, KCNB1, KCNC4, KCND2, KCND3, KCNE2, KCNE3, KCNJ6, KCNN3, KCNQ4, KCNT2, KCTD4, KDF1, KEL, KIAA0408, KIF15, KIF1A, KIF24, KIF3C, KIFC3, KLF4, KLF7, KLHDC8A, KLHL17, KLHL29, KLRG1, KMO, KNL1, KRT15, KRT19, KRT8, KRT80, KYNU, LAG3, LAMA2, LAMA3, LAMB2, LAMP1, LAMP3, LDHD, LEKR1, LGALS3, LHFPL2, LIMCH1, LIPA, LIPI, LITAF, LMCD1, LMNB1, LMO7, LMOD1, LNPEP, LOX, LRAT, LRATD1, LRG1, LRRC31, LRRC39, LRRC3B, LRRC43, LRRC74B, LRRN4, LSMEM1, LUZP2, LY6E, LYG2, LYPD6B, LYVE1, LZTS1, MAFA, MAL, MALL, MAP1B, MAP1LC3C, MAPDA, MAPK10, MAPK8IP1, MARVELD2, MASTL, MAT1A, MBNL2, MCEE, MCL1, MCRIP2, MCTP1, MDFI, MEGF6, MELTF, MERTK, METRN, METTL25B, METTL27, METTL4, MFAP5, MFSD2B, MGAT5, MGAT5B, MGP, MGST2, MINDY3, MINDY4, MIS12, MISP, MITD1, MKRN2OS, MMP13, MMP27, MMP7, MMRN1, MOB3B, MOSMO, MOV10, MOXD1, MPEG1, MPL, MSTN, MUC6, MUSTN1, MXD1, MXI1, MXRA5, MYCL, MYL9, MYO16, MYO5C, MYO7B, MYOC, MYOCD, MYRF, MYRIP, MYT1, MZB1, NAALAD2, NALCN, NARF, NDC80, NDFIP2, NECAB2, NES, NEURL1, NFASC, NHLH1, NIBAN2, NIPAL1, NIT2, NKAIN3, NLGN1, NLGN4X, NMB, NME5, NME8, NOD1, NOTUM, NOXRED1, NPPB, NPTX2, NR4A2, NR4A3, NRN1, NRSN2, NRXN3, NSUN7, NT5C1A, NT5C3A, NTF3, NTRK3, NUDT12, NXPH2, NYX, OLFM1, OLFM3, OLFML1, OLFML3, ONECUT3, OPCML, OSGIN1, OSR1, OVCH2, P2RY12, P2RY14, P3H4, PARM1, PARP12, PARP9, PATJ, PCDH18, PCDH9, PDCD1, PDE4B, PDGFD, PDLIM3, PDP1, PDPN, PDZD7, PENK, PGAP4, PHACTR1, PHACTR3, PHETA1, PHLDA2, PHLDB1, PI15, PI16, PIGR, PIWIL1, PKIA, PLA2G5, PLA2R1, PLAG1, PLBD1, PLCB4, PLCD3, PLCH1, PLCXD1, PLCXD2, PLD3, PLEKHS1, PLXDC1, PMVK, PNLDC1, PNPLA2, PODXL2, PON2, POPDC2, POU2AF3, PPEF1, PPL, PPP1R17, PPP1R9A, PRIMA1, PRKAR2B, PROC, PRRG1, PRRX1, PSCA, PTAFR, PTBP3, PTCH2, PTGER2, PTGER3, PTGES, PTGFR, PTGR1, PTPN20, PTPRZ1, PTX3, PXDNL, RAB20, RAB26, RAB29, RAB33A, RAB34, RADIL, RAG2, RAP1GAP, RAP2A, RAPGEF3, RASAL1, RASD1, RASEF, RASGRF1, RASL10B, RASL11A, RASSF9, RBM47, RBP7, RBPJ, RCCD1, RELT, REM1, RFESD, RGCC, RGS10, RGS18, RGS2, RGS4, RGS5, RHAG, RHCG, RHD, RHO, RHOU, RND2, RND3, RNF122, RNF170, RNF213, RNF43, ROPN1L, ROR1, RORC, RPGRIP1L, RPS6KA2, RRAD, RSAD2, RSPO2, RUNDC3A, RXFP1, S100A4, SACK1D, SARDH, SARM1, SASH1, SBSPON, SCARA5, SCARB1, SCEL, SCN1A, SCNN1D, SCUBE1, SCUBE3, SDC4, SDCBP2, SEC16B, SELENOP, SEMA3C, SEMA3E, SEMA3G, SEMA6D, SERINC2, SERINC4, SERPINB1, SERPINB12, SERPINB5, SERPINF1, SESN2, SESN3, SETD4, SEZ6L, SFR1, SGCG, SH3GL2, SH3GLB2, SH3RF3, SH3TC2, SHROOM3, SIAH3, SIGLEC1, SIK1, SLBP, SLC11A1, SLC17A9, SLC18A2, SLC1A1, SLC23A1, SLC25A37, SLC25A38, SLC2A9, SLC30A1, SLC35F1, SLC37A1, SLC38A2, SLC38A3, SLC38A7, SLC39A10, SLC40A1, SLC43A2, SLC45A4, SLC46A2, SLC4A1, SLC4A3, SLC6A4, SLC7A10, SLC7A11, SLC7A4, SLC8A1, SLITRK3, SMC2, SMCHD1, SMIM5, SMPD2, SMPDL3A, SNRNP200, SNTB1, SNTB2, SNX18, SNX24, SOD3, SOX10, SOX13, SOX6, SPEG, SPHKAP, SPINK2, SPINK7, SPOCK2, SPON1, SPRY2, SPTB, SSPN, SSTR3, ST6GAL2, ST6GALNAC4, ST6GALNAC6, ST8SIA6, STAR, STAT1, STC1, STC2, STEAP3, STK32C, STON2, STRIP2, STX11, SUSD1, SVOP, SYBU, SYN2, SYNJ2, SYT7, SYT8, SYT9, SYTL3, TACSTD2, TADA2B, TAF4B, TAGLN, TAS1R3, TBX2, TBXAS1, TBXT, TCEA3, TCF15, TCF7L1, TCIM, TECR, TECRL, TENM4, TERF1, TESK1, TESK2, TEX47, TFAP2C, TFRC, TGFB2, THBS1, THEM5, THY1, TIFA, TIMELESS, TLL2, TMED3, TMEFF2, TMEM117, TMEM121, TMEM132A, TMEM132B, TMEM171, TMEM178A, TMEM200B, TMEM47, TMEM86A, TMOD2, TMPRSS2, TNC, TNFRSF11B, TNFRSF13C, TNFRSF19, TNFRSF8, TNPO1, TOM1L1, TOX3, TP53I3, TP63, TPD52L1, TPH1, TRANK1, TRAPPC9, TRIM25, TRIM36, TRIM63, TRPC3, TRPC4, TRPM1, TRPM3, TRPV3, TSHB, TSHZ3, TSPAN14, TSPAN32, TSPAN8, TSPO2, TTLL9, TUBB1, UBE2L6, UBXN11, UPP1, UROS, USP2, USP43, VASN, VCAN, VEGFC, VEGFD, VGLL3, VIL1, VIPR2, VIT, VPREB3, VPS37D, VWA2, VWCE, WDFY2, WDHD1, WDR6, WDR86, WLS, WNK2, WNT16, WNT2B, WNT5A, WNT5B, WWC2, XDH, XK, XKR6, XPO1, ZAR1, ZBTB40, ZBTB7C, ZC3HAV1, ZFPM2, ZMYND10, ZNF316, ZNFX1, ZP1, ZP3, ZPBP

Column: 41598_2017_11304_MOESM5_ESM.xls-Sheet1-Unnamed_1
Caption: Dataset 4
Genes (11): BCL11A, C1S, CD79B, CTSD, EGR1, FN1, GAPDH, GRAP, LYG2, SIK1, XDH
